Paper: PMC9894930
Gene lists read by software from the paper's tables and supplementary files (Rummagene). Names were converted to human gene symbols, whatever the organism studied; row order is not kept.

Column: 43705_2022_210_MOESM2_ESM.docx-0-Anticodon
Caption: tRNA gene predictions and their structures for vSAG1.JdFR and vSAG8.JdFR and other mesomimiviruses (Table **S1**)  Table S1
Genes (13): AGT, ATM, CAT, FBN2, GAA, ITGA2B, QPCT, SFXN1, TAT, TBX1, TGM2, TSHZ1, UGT8
